Gene lists read by software from the paper's tables and supplementary files (Rummagene). Names were converted to human gene symbols, whatever the organism studied; row order is not kept.

Genes (30): AHNAK AKAP12 ANXA2 BACH2 BCL2L1 BCL7A BST2 CD19 CD72 CD79B CDC25B CERK FLT3 ID2 IFITM1 IGLL1 IRF4 IRF8 LEF1 LGR5 LIG4 MN1 NEIL1 POLM POU2AF1 RASGRP1 S100A4 TRAF5 TYROBP VPREB3
Column: v1.xml-Table_1-Unnamed_1

Paper: PMC7606616
